Source: Rummagene, which extracts columns of genes from supplementary tables. Genes are given as human symbols even where the study used another organism, and not in the table's order.

Genes (138): AASDH, ADAMTS3, ADGRL3, AMBN, AMTN, ANKRD17, APBB2, AREG, ARL9, ATP10D, ATP8A1, ATXN7, CABS1, CACNA2D2, CEP135, CHIC2, CLOCK, CNGA1, CNTN6, COMMD8, CORIN, COX18, COX7B2, CRACD, CSN1S1, CSN2, CSN3, CWH43, CXCR6, CYB561D2, DCK, DCUN1D4, EDNRB, EIF4E2, ENAM, EOGT, EPGN, EPHA5, EREG, EXOC1, EXOC1L, FIP1L1, FRYL, FYCO1, GABRA2, GABRA4, GABRB1, GABRG1, GC, GNAI2, GNAT1, GNPDA2, GPR27, GRSF1, GRXCR1, GSX2, GUF1, HOPX, HYAL1, HYAL2, HYAL3, IFRD2, IGFBP7, JCHAIN, KBTBD8, KCTD8, KDR, KIT, LIMCH1, LNX1, LRIG1, LRRC66, LSMEM2, MAGI1, MDFIC2, MITF, MOB1B, NFXL1, NIPAL1, NPRL2, NSUN7, NWD2, OBI1, OCIAD1, OCIAD2, ODAM, PDCL2, PDGFRA, PDZRN3, PHOX2B, POLR2B, POU4F1, PPAT, PROK2, PSMD6, PTPRG, RASL11B, RASSF1, RBM47, RUFY3, SCFD2, SEMA3B, SGCB, SHISA3, SLAIN1, SLAIN2, SLC10A4, SLC25A26, SLC38A3, SLC4A4, SPATA18, SPMAP2L, SRD5A3, SRP72, SUCLG2, SULT1B1, SULT1E1, TAFA1, TAFA4, TEC, TECRL, THOC7, TMEM115, TMEM165, TMEM33, TMPRSS11E, TMPRSS11F, TUSC2, TXK, UCHL1, UGT2B10, USP46, UTP3, XCR1, YIPF7, YTHDC1, ZAR1, ZMYND10
Column: 335_2025_10153_MOESM1_ESM.docx-1-Gene

Genes (104): AASDH, ADAMTS3, ADGRL3, AMBN, AMTN, ANKRD17, APBB2, ARAP2, AREG, ARL9, ATP10D, ATP8A1, CABS1, CEP135, CHIC2, CLOCK, CNGA1, COMMD8, CORIN, COX18, COX7B2, CRACD, CSN1S1, CSN2, CSN3, CWH43, DCK, DCUN1D4, DTHD1, EDNRB, EIF4E2, ENAM, EPGN, EPHA5, EREG, EXOC1, EXOC1L, FIP1L1, FRYL, GABRA2, GABRA4, GABRB1, GABRG1, GC, GNPDA2, GRSF1, GRXCR1, GSX2, GUF1, HOPX, IGFBP7, JCHAIN, KCTD8, KDR, KIT, LIMCH1, LNX1, LRRC66, MOB1B, NFXL1, NIPAL1, NMU, NSUN7, NWD2, OBI1, OCIAD1, OCIAD2, ODAM, PDCL2, PDGFRA, PHOX2B, POLR2B, POU4F1, PPAT, RASL11B, RBM47, RUFY3, SCFD2, SGCB, SHISA3, SLAIN1, SLAIN2, SLC10A4, SLC4A4, SPATA18, SPMAP2L, SRD5A3, SRP72, SULT1B1, SULT1E1, TEC, TECRL, TMEM165, TMEM33, TMPRSS11E, TMPRSS11F, TXK, UCHL1, UGT2B10, USP46, UTP3, YIPF7, YTHDC1, ZAR1
Column: 335_2025_10153_MOESM1_ESM.docx-3-Gene

Paper: PMC12578768
